Paper: PMC13396802
Source: Rummagene, which extracts columns of genes from supplementary tables. Genes are given as human symbols even where the study used another organism, and not in the table's order.

Column: 41467_2026_73799_MOESM3_ESM.xlsx-Fig_7e-Unnamed_8
Genes (398): AARD, ABCC5, ACTR2, ACTR3B, ADD2, ADGB, ADGRG5, AGAP1, AGBL4, AGR3, AK8, AKAP14, AMMECR1, ANGPT2, ANKFN1, ANKRD42, ANKRD63, ANKUB1, AP3M2, APOA1, APOA4, APOBR, ARHGEF37, ASPM, ATAD2, ATG9B, B3GALT5, B3GNT4, BCAS1, BEND4, BLTP3A, BMAL2, BMP15, BMP2K, BPIFA3, BUB1B, C12orf60, C15orf62, C1QTNF12, C20orf96, C22orf15, C9orf43, CALCOCO2, CARD14, CASP4, CATIP, CCDC107, CCDC157, CCDC17, CCDC24, CCDC60, CCDC74A, CCDC87, CCDC93, CCL24, CCND2, CD276, CDC20, CDC42SE2, CDHR4, CDIN1, CDKN2C, CENPF, CEP57L1, CFAP100, CFAP46, CFAP53, CFAP65, CFAP96, CHCHD1, CHRNA1, CIMIP5, CNTROB, COL12A1, COL5A2, COL7A1, COPS9, COX20, COX7C, CROCC2, CTTNBP2NL, CYP11A1, DAW1, DCAF6, DCDC2B, DCUN1D1, DENND3, DGKK, DIP2B, DNAAF2, DNAAF5, DNAH6, DNAI1, DNAI2, DNAI3, DNAI7, DNAJC15, DNAL1, DOCK3, DPPA3, DRC10, DSN1, DTHD1, DTL, DYDC2, DYNAP, E2F3, ECHS1, ECI2, EDIL3, EIF3E, EIF3M, EIF4G1, EMB, EMP1, ENDOG, ENKUR, ERFE, ETAA1, EXO1, EXOSC8, F2R, FAM161A, FAM204A, FBLL1, FBXL13, FBXO36, FBXO5, FCHO1, FDX1, FHL3, FIRRM, FLT1, FMC1, FMNL3, FRMPD2, FRRS1, FSHR, GABRQ, GAD2, GADD45G, GBP5, GBP7, GCK, GEMIN7, GIGYF2, GNAL, GPCPD1, GPR171, GPR19, GPR55, GPRC5A, GRIA4, GZMH, H1-0, H1-8, H2AX, H2BC17, HAL, HAO2, HAS2, HDDC2, HMGA2, HMGN5, HSD17B1, HSD3B2, HSF4, HYDIN, IER2, IFT172, IFT54, IGFBP5, IL18RAP, IL1B, IL33R, ILKAP, IMMP1L, INSIG2, INTS7, IRX2, ITGA2, ITGAX, ITGB4, IVL, JAK3, JHY, JUNB, KCNJ10, KCNJ3, KCNK12, KCNRG, KDM3A, KIAA0319, KIAA1958, KLHDC8A, KLHL1, KLK1, KRT5, LAD1, LAMB3, LDLRAD1, LRRC15, LRRC71, LTAP1, LVRN, MAP3K10, MAT1A, MBOAT1, MCM2, MCM3, MCM6, MDC1, METTL23, MGAT4C, MIDN, MRPS11, MRPS9, MTCL1, MYB, MYBL1, MYH9, MYOF, NDUFS1, NDUFS4, NEK1, NEK10, NEMP2, NFKBIZ, NKX6-2, NRARP, NWD1, OCA2, OIP5, OOSP1, OPRD1, PADI4, PAQR9, PBX3, PCDH15, PCDHB10, PCDHB12, PDE6H, PDGFB, PEG3, PHTF1, PIEZO2, PIGN, PLGRKT, PMEPA1, PPFIA4, PPIP5K2, PPM1D, PPM1J, PPP1R42, PPP2R5A, PRDM6, PRDM8, PRKRA, PRPH, PRSS22, PTGFRN, PTHLH, PTPRS, RAB37, RACK1, RBBP8, RD3, RDH10, RGS13, RIIAD1, RIMS4, RMDN1, RNF166, RPA2, RPL10A, RPL12, RPL15, RPL17, RPL18, RPL22, RPL26, RPL3, RPL30, RPL32, RPL34, RPL35, RPL35A, RPL36, RPL36A, RPL37, RPL38, RPL39, RPL41, RPL9, RPLP1, RPRM, RPS10, RPS12, RPS13, RPS14, RPS15, RPS15A, RPS17, RPS18, RPS19, RPS20, RPS21, RPS25, RPS27A, RPS27L, RPS3, RPS5, RPS7, RPS8, RPS9, RSPH10B2, RUNX3, SAXO2, SAXO4, SBNO2, SDCBP2, SEMA4C, SEMA4F, SF3B1, SH3RF1, SLC18A2, SLC38A5, SLCO4A1, SORCS1, SP3, SPACA9, SPAG16, SPAG8, SPC24, SPEF2, SPRR1A, SRD5A1, STAR, STYXL1, SUSD3, SYNJ2, SYT8, TACR1, TBC1D1, TBC1D31, TBX15, TCTN3, TDRD5, TEKT2, TERF1, THBS2, TIGD3, TIRAP, TMEM204, TMEM215, TMEM232, TMEM242, TMEM269, TMEM278, TMPRSS11E, TNC, TNFRSF21, TNN, TOMM5, TPRG1L, TRIM29, TRIM3, TRMT10A, TRMT2A, TRPA1, TRPM7, TSC22D1, TSGA10, TTC14, TTC16, TTLL13, TUBB2B, TXK, TYMP, UBE2T, UBR5, USF1, USP29, USP37, WDR38, WDR54, XPR1, ZAR1, ZBED4, ZBTB1, ZBTB41, ZDHHC1, ZDHHC15, ZNF292, ZNF445, ZNHIT3, ZP1, ZP2
